Paper: PMC8206052
Gene lists read by software from the paper's tables and supplementary files (Rummagene). Names were converted to human gene symbols, whatever the organism studied; row order is not kept.

Column: 216_2020_Article_2743.nxml--Quantitative_factor
Caption: using the design of experiment strategy” section, and the results are shown in Table **1**  The robust setpoint is presented as a result of optimizing the critical FE parameters. For each quantitative factor, the respective value and the factor contribution were calculatedF1F2F3F4F5F6F7F8
Genes (6): ATP5PF, F2, F3, F5, F7, F8
